Paper: PMC4315134
Gene lists read by software from the paper's tables and supplementary files (Rummagene). Names were converted to human gene symbols, whatever the organism studied; row order is not kept.

Column: main.nxml--Nearby_genes
Caption: out of the 4 SNPs, with 1 (rs2687201, FOXP1) reaching genome-wide significance for BE (**Table 2**)  Meta-analysis With Our Data for 4 BE/EAC SNPs and 4 Other Selected SNPs with P < 1 × 10−4 from Levine et al12FOXP1BARX1CRTC1PARM1, RCHY1ALDH1A2MFHAS1
Genes (5): FOXP1, ALDH1A2, CRTC1, BARX1, MFHAS1
